Paper: PMC13656465
Gene lists read by software from the paper's tables and supplementary files (Rummagene). Names were converted to human gene symbols, whatever the organism studied; row order is not kept.

Column: 13000_2026_1807_MOESM1_ESM.docx-0-Antibody_Name
Genes (18): AMACR, CALB2, CD34, CDX2, GATA3, INSM1, KIT, KRT7, MLH1, MME, MSH2, MSH6, PECAM1, PMS2, SATB2, SYP, TTF1, WT1

Column: 13000_2026_1807_MOESM2_ESM.docx-0-Marker
Genes (6): CDX2, GATA3, PAX8, SATB2, TTF1, WT1
